Source: Rummagene, which extracts columns of genes from supplementary tables. Genes are given as human symbols even where the study used another organism, and not in the table's order.

Genes (12): POU5F1, LMO2, ZFPM1, TAL1, HOXB4, BMI1, GATA2, GATA1, CXCR4, RUNX1, GAPDH, JUN
Column: 13287_2020_1945_MOESM1_ESM.docx-1-Gene_Name
Caption: A schematic illustration of the procedure was shown in Supplementary Fig. **1**  Additional file 1: Figure S1. Schematic illustration of procedure to find the best combination of small molecules to expand UCB-HSCs. Table S1. Initial concentration of small molecules based on previous studies and their proper concentration based on MTS assay. Table S2. List of primer sequences used in the present study

Paper: PMC7650159
